Gene lists read by software from the paper's tables and supplementary files (Rummagene). Names were converted to human gene symbols, whatever the organism studied; row order is not kept.

Genes (131): FCGR2A, CIITA, IL26, IL7, BTK, GPNMB, CD69, CD40LG, JAK3, MAP2K3, IL15, GNB3, ITGAL, IL10RB, CR2, CISH, TRAF5, IL12RB2, PTPN22, IL12RB1, MAP2K4, TBX21, MS4A4A, TIRAP, IL1A, TNFSF13, TMEM37, DEXI, FAS, IFNAR1, IL6, CDC42, CD22, TNFSF13B, AKT1, IFNGR1, IFNL1, NFKBIE, TLR7, TNFRSF17, ZAP70, IRAK3, TRAF3, TAP1, ICOSLG, TAPBP, CRP, STAT1, GATA3, PAX5, IL19, ICOS, IL15RA, IL22RA2, TNFSF4, STAT4, TNFRSF8, TNFSF8, ITGB2, AICDA, TONSL, IL1B, CD28, CSF2, RAG1, CD70, MX1, FOXRED1, LGMN, XBP1, FCGR2C, RFX5, CD44, IL22RA1, PTPRC, MAPK8, CD80, TOLLIP, IL5RA, TGFB1, PRDM1, IFNAR2, CARD8, IRF4, IFNGR2, DCPS, RAG2, RAPH1, CLEC7A, TLR8, IFNG, CD5, TLR3, NFKB1, CD163, TRAF6, NFKBIA, IL7R, TLR4, IL1R2, IFNL3, CD86, IL22, MS4A1, CTLA4, IRAK4, MAP2K6, HLA-DPB1, TNFRSF1B, OAS1, CXCR5, BCL6, RFXAP, WDR27, SPI1, JAK1, IL4R, IL10RA, IL4, IFNLR1, CD58, IL1R1, RANGAP1, IRF1, IL10, IL36R, TAP2, C3, STAT3, RASSF5, IL33R
Column: pone.0001898.s003.xls-Sheet1-Unnamed_3
Caption: 133 candidate genes with a varying number of markers per gene (shown in supplementary **Table S1**)  Details for SNPs in 1st screen(0.16 MB XLS)  Click here for additional data file

Genes (30): IL10, IL12RB1, TAP2, RAPH1, IFNLR1, ICOS, ITGAL, CD80, CD58, PAX5, MS4A1, IFNG, IL4, IL10RB, CD44, TIRAP, IL10RA, IL5RA, CD163, TMEM37, MAPK8, SPI1, IL7, WDR27, IL22RA2, CD86, RASSF5, LGMN, CIITA, IFNL3
Column: pone.0001898.s005.xls-Sheet1-Unnamed_3
Caption: positive individuals. A total of 50 ‘top’ SNPs were selected, as listed in Supplementary **Table S3**  Details for SNPs in 2nd screen(0.03 MB XLS)  Click here for additional data file

Genes (27): TIRAP, MAPK8, LGMN, IL22RA2, CD86, CD80, CD58, SPI1, TMEM37, ICOS, IL4, IL10RA, IL12RB1, CD163, IL10, IFNLR1, IL7, ITGAL, PAX5, RASSF5, IFNL3, RAPH1, CD44, IFNG, CIITA, IL10RB, IL5RA
Column: pone.0001898.s006.xls-Sheet1-Supplementary_Table_S4_Single_SNP_analysis_results_for_2nd_screen
Caption: results for the single SNP analysis for the replication study is shown in supplementary **Table S4**  Single SNP analysis results for 2nd screen(0.03 MB XLS)  Click here for additional data file

Genes (29): TMEM37, TIRAP, IL5RA, IL4, MAPK8, IFNG, CIITA, LGMN, RASSF5, CD58, CD44, MS4A1, TAP2, IL10RB, PAX5, CD80, IL10RA, IL10, IL12RB1, IFNLR1, SPI1, WDR27, RAPH1, CD86, IFNL3, ICOS, ITGAL, IL22RA2, IL7
Column: pone.0001898.s004.xls-Sheet1-Supplementary_Table_S4_Single_SNP_analysis_results_for_1nd_screen_for_markers_taken_forward_to_2nd_screen
Caption: >1.5 and P≤0.001 level (for other markers taken forward to 2nd screen see Supplementary **Table S2**)  Single SNP analysis results for 1nd screen for markers taken forward to 2nd screen(0.04 MB XLS)  Click here for additional data file

Paper: PMC2268746
